Paper: PMC8058192
Gene lists read by software from the paper's tables and supplementary files (Rummagene). Names were converted to human gene symbols, whatever the organism studied; row order is not kept.

Column: Data_Sheet_1.docx-0-Oligonucleotide
Caption: PCR System (Thermo Fisher Scientific, Waltham, MA, United States). Primer sets are shown as **Supplementary Table 1**  Click here for additional data file
Genes (8): CCL17, CCL22, CCL24, GAPDH, GATA3, IL4, JAK1, STAT6

Column: Data_Sheet_1.docx-1-Gene_symbol
Caption: PCR System (Thermo Fisher Scientific, Waltham, MA, United States). Primer sets are shown as **Supplementary Table 1**  Click here for additional data file
Genes (12): BMP2, CCL7, IL13, IL21, IL22, IL24, IL3, IL4, IL7, LTA, TCN1, XCL1
